Paper: PMC3161336
Source: Rummagene, which extracts columns of genes from supplementary tables. Genes are given as human symbols even where the study used another organism, and not in the table's order.

Column: 2417.nxml--Gene
Caption: additional 559 YOH patients. The three SNPs again showed significant associations with adiponectin levels (**Table 2**)  Association between adiponectin levels and SNPs identified at the initial stage, confirmed at the second stage, and some common SNPs of candidate genesP value||CDH13ARL15ADIPOQADIPOR1ADIPOR2
Genes (6): ADIPOR1, OCA2, CDH13, ADIPOR2, ADIPOQ, ARL15
